Gene lists read by software from the paper's tables and supplementary files (Rummagene). Names were converted to human gene symbols, whatever the organism studied; row order is not kept.

Genes (5): MT-ND2, NRF1, CS, TFAM, CYCS
Column: jvetres-69-4-jvetres-2025-0061.nxml-Table_1-Gene

Paper: PMC12767153
